Paper: PMC7414107
Gene lists read by software from the paper's tables and supplementary files (Rummagene). Names were converted to human gene symbols, whatever the organism studied; row order is not kept.

Column: 41467_2020_17848_MOESM2_ESM.xlsx-Sheet1-Unnamed_1
Caption: To detect interactions of the epsin **1**  Supplementary Data 1
Genes (174): CCT4, RPL22, STATH, PLEC, RPS3, RPL23, SSBP1, WDR1, SRRT, ARHGEF18, RPS13, PPP1R18, EPN1, H2AZ2, EEF1D, RPS16, FN1, A2M, IQGAP1, IGF2BP1, KRT18, RPS14, PCBP2, RPS25, FLNA, FLG2, MYH9, ARID1A, RPL13, RPS8, ITPR1, CC2D1A, CAV1, XRCC5, PRMT1, CCT6A, ARPC1B, TRIM21, RPL24, SMARCA4, DDX1, HNRNPAB, RPL8, RPLP0, HNRNPK, RPS18, NRBP1, HNRNPDL, LGALS7, ZYX, IFI16, ILF3, RAP1A, GAPDH, DCD, HNRNPC, ACTN1, LDHB, NES, KRT74, C4A, KRT6C, RPL23A, AHCY, MVP, DDX5, RPS17, PPIA, RBM33, KRT77, CFL1, MYH10, RRBP1, HNRNPU, ACTN4, DDX3X, FASN, YWHAZ, RPN2, SLC25A6, MYL6, HSPA9, H2AC4, RPL35A, ABCE1, PELP1, PRDX1, PFN1, DLAT, RPL5, EEF1A1, LGALS1, BANF1, KRT4, SF1, RPL11, LDHA, PKM, RPL31, RPS6, H2BC3, RACK1, FLNC, RPS20, H4C1, HSPA8, ACTB, RPS26, DHX9, JUP, TMOD3, H1-2, RBMX, PGK1, SFPQ, RPS9, HSPB1, RPL7, CLTC, SPRR3, HSP90AB1, RPL27, EML3, RPL6, CCT8, RPS15A, PLOD1, YLPM1, CPSF6, CSTB, TUBA1A, DDX21, DBN1, SPTBN1, RPS3A, XRCC6, EPN2, SPTAN1, COPA, PRMT5, ACTR2, ARF4, RPL7A, PPL, HSPA5, CTTNBP2NL, RPL26L1, COL4A2, SMARCC2, IVL, HNRNPM, KRT13, COL18A1, VIM, CCT3, H3-4, BUB3, WDR77, SVIL, RPS2, GRN, ANXA1, RPS11, RPL36, MYL12A, FUS, RPS4X, EEF2, GNAI2, ZNF185, ALB, H1-5, TGM2, CRNN
